Source: Rummagene, which extracts columns of genes from supplementary tables. Genes are given as human symbols even where the study used another organism, and not in the table's order.

Genes (19): RPS16, RPS21, RPS5, RPS17, RPS27, PSMD1, RPS29, RPS13, RPS28, FAU, RPS24, RPS19, RPS15, RPS20, RPS26, RPS18, RPS23, RPS25, HTR1E
Column: 12904_2024_1636_MOESM1_ESM.docx-0-

Paper: PMC11796237
